Gene lists read by software from the paper's tables and supplementary files (Rummagene). Names were converted to human gene symbols, whatever the organism studied; row order is not kept.

Genes (6): AHCY ALKBH5 GAPDH IGF2BP2 IGF2BP3 ZC3H13
Column: cmar-17-661.nxml-Table_1-Gene

Paper: PMC11937648
